Gene lists read by software from the paper's tables and supplementary files (Rummagene). Names were converted to human gene symbols, whatever the organism studied; row order is not kept.

Genes (21): GSTCD BICD1 ZNF773 FAM117B UTRN TNFRSF19 ITPRID2 GNAI1 ZNF19 DNAH5 RPLP1 FNIP2 CAMK2N1 TBXAS1 KLF4 B3GAT1 SLC25A45 PMEPA1 ACP3 CACNA1D OXSR1
Column: supp_gr.230243.117_Supplemental_Table_S10.xlsx-Sheet1-Unnamed_1
Caption: Supplemental Material

Genes (139): PRAME RAPGEF5 PMP22 MCM7 PRR4 RALBP1 TRIO SPARCL1 SELENOK HMGXB3 ERRFI1 URB2 DMAC2L RNF24 GDPD5 HSPA9 LACTB2 INHA BIRC5 ITSN1 PHOSPHO2 SHLD2 MCEE JTB CDC37L1 YAF2 ABCB10 CKAP4 CALM2 NKX3-1 FMO5 RALY VCPIP1 COPS6 RGP1 MRPL38 SLC36A1 INPP5K CNOT8 S100A11 GNRH1 CAPG AKR1D1 SGK3 MTAP HOXC8 FFAR1 TKFC IMP3 COX11 SLK TMEM235 TRIP6 LSM6 OSBPL6 ZCRB1 DNAJC2 PSMA1 AFG2B ATG4B LRRC8A ACOX2 ATG12 SH2D6 ADAM15 KRT4 CLDN8 ZMYND8 SMIM3 PKP2 NMD3 PLPP5 PFKFB2 BCL2L1 COX17 TTF1 SERINC3 CHD1L RBX1 CDH26 LRP2BP MC3R CDKN2C ZNF649 KLRC3 MED23 SWT1 SYMPK TMEM38A DBI CRISP3 EDEM1 RHCE SPRYD3 CSTL1 PRXL2A ST6GALNAC1 LAMA3 BBS1 ELL2 ZNF354A PPHLN1 STPG4 IGHMBP2 ZFAND1 SMIM7 ADNP RGMB CARS2 IRGM NBN DPP3 MARK2 SNX33 MKS1 KRTAP20-4 ITPR3 PLOD3 CENPO ADAM9 ZNF189 SLC22A2 MED26 JPH4 SNX25 ZNF280D CAMKK2 SNRPB2 L2HGDH NFATC4 PF4 UQCC2 TBXAS1 LRP12 G3BP2 WDR38 PDE11A KHNYN CFAP210
Column: supp_gr.230243.117_Supplemental_Table_S9.xlsx-Sheet1-Table_S9_Gene_pairs_connected_by_AR-ERG_co-associated_chromatin_loops
Caption: Supplemental Material

Genes (126): ZNF22 AP4M1 RBM45 TRMT1L FAM107A PANK2 KRTAP27-1 C1orf116 MED26 CXCL8 ZNF354B PPHLN1 ETF1 TCP11L2 ANKRD29 VSIG8 NPR2 DPP3 TMEM216 FAF1 SMIM7 RFESD CFAP210 RHAG FOXA3 GXYLT1 ING1 SLC36A3 TM2D2 DOCK5 CDRT4 XKR9 KLHL23 IMP3 PTRHD1 B3GALNT1 PSMC2 ATL1 THAP4 CBLN3 COPS6 HSD17B11 SH2D6 MIMS2 IGFBP6 AP1G2 DNAH5 ZNF341 ZNF350 TAF5L SMIM3 TIGD6 OTOR UQCC2 PDE11A PKIG ANKRD37 RAB13 MAT2A KRT2 DMAC2L CDCA7L AP3S1 LRP2BP TCF12 TMEM235 C8orf44-SGK3 PLA1A ZNHIT1 FAXDC2 IP6K3 TWSG1 NFATC4 CREB3L2 GLUD1 KRTDAP SLC22A3 TAS2R14 C2orf76 KYAT1 MRPL21 CFAP77 OBSL1 RERE MPHOSPH10 PITPNA SRRT NAA40 FMO5 KLRC3 MOGAT2 STPG4 ENPP3 ITPRIP MAT1A CDK3 CFAP251 CYGB TCHHL1 RGMB BCAS4 ACTR8 ABCB10 STXBP4 HOXC4 MACO1 CRYZL1 EP300 GATM CST9 PDE3B PLPP6 KRTAP20-4 LPO NSD3 MRPL50 PMVK NR6A1 PRKAB2 VCPIP1 EDC3 DNM1L USO1 DECR1 HIPK2 CHMP4C
Column: supp_gr.230243.117_Supplemental_Table_S9.xlsx-Sheet1-Unnamed_1
Caption: Supplemental Material

Paper: PMC6360806
